Gene lists read by software from the paper's tables and supplementary files (Rummagene). Names were converted to human gene symbols, whatever the organism studied; row order is not kept.

Genes (19): ACADL ACAT1 APP ATP5F1B CD36 CEBPA CEBPB CEBPZ FASN FOXO1 GPAM INSIG1 LPL MGLL PPARG PRKAG2 SCD SREBF1 THRSP
Column: animals-16-00260.nxml-Table_1-Gene

Paper: PMC12837823
